Paper: PMC8890867
Gene lists read by software from the paper's tables and supplementary files (Rummagene). Names were converted to human gene symbols, whatever the organism studied; row order is not kept.

Column: OMCL2022-1792894.nxml--Gene_name
Caption: mouse ALOX5, SLC7A11, GPX4, CHAC1, CISD1, HSPB1, CD80, TNF, and ACTB using specific primers (**Table 1**)  Primers of mouse genes for real-time PCRALOX5GPX4SLC7A11CHAC1CISD1HSPB1CD80TNFACTB
Genes (9): ACTB ALOX5 CD80 CHAC1 CISD1 GPX4 HSPB1 SLC7A11 TNF
